Paper: PMC8135326
Source: Rummagene, which extracts columns of genes from supplementary tables. Genes are given as human symbols even where the study used another organism, and not in the table's order.

Column: supplementaryfile1_bbab114.xlsx-Transcriptomic_Profiles-Series_1_-_NHBE_cells
Caption: P-value were used as input into the IPA software, which identified the upstream regulators (**Supplementary File S1**)  Click here for additional data file
Genes (90): ADAM8, BCL2A1, BIRC3, BST2, C1QTNF1, C3, CCL20, CFB, COXFA4L3, CSF2, CSF3, CXCL1, CXCL2, CXCL3, CXCL5, CXCL6, CYP27B1, EDN1, EPSTI1, FAM167A, GBP5, HBEGF, HELZ2, HEPHL1, ICAM1, IFI27, IFI44L, IFI6, IFITM1, IL1A, IL1B, IL32, IL36G, IL6, INHBA, IRAK2, IRF7, IRF9, ITGB3, IVL, KRT24, KRT4, KRT6B, KRT75, LIF, LTB, MAFF, MAP3K8, MMP13, MMP9, MRGPRX3, MX1, MX2, MYEOV, OAS1, OAS2, OAS3, P2RY6, PDGFB, PDZK1IP1, PGLYRP4, PI3, PLAT, RHCG, RND1, S100A12, S100A7, S100A8, S100A9, SAA1, SAA2, SERPINA3, SLC6A14, SOCS3, SOD2, SPRR2A, SPRR2D, SPRR2E, STAT5A, TLR2, TNF, TNFAIP2, TNFAIP3, TNFSF14, TNIP1, TRIML2, TYMP, VNN1, XAF1, ZC3H12A

Column: supplementaryfile1_bbab114.xlsx-Transcriptomic_Profiles-Unnamed_2
Caption: P-value were used as input into the IPA software, which identified the upstream regulators (**Supplementary File S1**)  Click here for additional data file
Genes (15): ADAM32, ATG9B, CXCL14, CYP4F3, IFITM10, MAP7D2, MYLK, NANOS1, NID1, PPARGC1A, RBM20, STON1, TMT1A, VTCN1, ZNF488

Column: supplementaryfile1_bbab114.xlsx-Transcriptomic_Profiles-Series_2-5_-_A549_cells
Caption: P-value were used as input into the IPA software, which identified the upstream regulators (**Supplementary File S1**)  Click here for additional data file
Genes (141): ABCA1, ABLIM3, ADM2, ADPRM, ALDH1L2, AMPD3, ANGPTL4, ANK2, APOL1, ASNS, ASS1, ATF3, BCAT1, BCL2A1, BEX2, BIRC3, BMPER, C1R, C1S, C3, CBS, CCBE1, CCL20, CCL5, CCN5, CCNB1IP1, CCPG1, CD55, CDCP1, CEBPG, CFB, CHAC1, CLDN1, CLEC4E, COL12A1, COXFA4L3, CPM, CREBRF, CSGALNACT2, CXCL2, CXCL3, DDIT3, DDX60, DDX60L, DHRS2, DMKN, DTX3L, EIF1, EREG, ETS1, FGF2, FRMD6, FSTL1, FYN, GADD45A, GBP2, GBP3, GREM1, HELZ2, HLA-B, HMGA2, HORMAD1, ICAM1, IFI6, IFIH1, IFIT1, IFIT3, IGFBP1, IL11, IL1A, IL32, IL6, INHBE, IRF7, IRF9, ISG15, ITGA2, ITGB3, L1CAM, LAMC2, LOX, LRP1, MAP2, MMP10, MT1X, MTHFD2, MX1, MXI1, NDRG1, NIBAN1, NIPAL4, NR1D2, NT5E, PARP9, PCDH1, PCK2, PDGFB, PHF11, PLAU, PLOD2, PODXL, PPP1R15A, PSAT1, PTX3, RAB39B, RASGRF2, RIGI, RSL24D1, SAMD9, SAMD9L, SAT1, SCG5, SERPINA3, SERPINB7, SERPINE1, SLC16A6, SLC4A7, SLC6A15, SLFN5, SOCS3, SOD2, SORCS2, STC1, STC2, TAF1D, TFPI, TGFA, TIPARP, TMEM156, TMEM167B, TNFAIP3, TNFRSF9, TSC22D3, TXNIP, UGCG, ULBP1, USP53, VEGFA, VLDLR, ZFAND1, ZNF277

Column: supplementaryfile1_bbab114.xlsx-Transcriptomic_Profiles-Unnamed_7
Caption: P-value were used as input into the IPA software, which identified the upstream regulators (**Supplementary File S1**)  Click here for additional data file
Genes (9): BAAT, CDKN2C, EMC6, FGFR4, INSL4, MIF, SAMD11, SFRP4, SPDEF

Column: supplementaryfile1_bbab114.xlsx-Transcriptomic_Profiles-Series_6_-_A549_with_expressed_ACE2
Caption: P-value were used as input into the IPA software, which identified the upstream regulators (**Supplementary File S1**)  Click here for additional data file
Genes (112): ACAN, ACHE, ADCY10, ARC, ARHGAP40, ARRDC3, ASIC4, BEST2, BHLHE41, BTK, C11orf96, C2orf66, CATSPERD, CCL2, CCL20, CCL4, CD200R1, CD300LB, CHRNA4, CMPK2, CNDP1, COL2A1, CSF3, CSH2, CXCL1, CXCL2, CXCL3, DCAF4L1, DDIT3, DLX2, DMBT1, DUSP8, EFNA1, EGR1, EGR2, EGR3, FGF18, FOSB, FOXC2, GOLGA6B, GOLGA6C, GPR142, H1-3, H2AC15, H2BC14, H2BC18, H2BC21, H2BC26, H3C12, HRH3, ICAM1, ICAM5, IL1A, IL23A, IL6, JUNB, KCNN1, KLK13, LBP, LHX9, LPA, LRCH2, LRIT3, LRRN4CL, LTB, MAFF, MMRN2, MOBP, NFKBIA, NFKBID, NFKBIE, NFKBIZ, NGFR, NR1D1, NR4A1, NR4A3, NTNG2, OASL, OR13A1, PCK1, PER1, PINLYP, PPM1E, PPP1R15A, PPP4R4, PRG4, PROM1, PROX1, PTGER3, PTX3, PYY, RNF224, SAA2, SELE, SEMA4A, SLC38A4, SLCO5A1, SMPD3, STMN4, TCERG1L, TNF, TNFAIP3, TNFAIP6, TNFSF14, TNK1, VGF, ZBTB10, ZFP36, ZNF441, ZNF57, ZNF596, ZNF77

Column: supplementaryfile1_bbab114.xlsx-Transcriptomic_Profiles-Unnamed_12
Caption: P-value were used as input into the IPA software, which identified the upstream regulators (**Supplementary File S1**)  Click here for additional data file
Genes (137): ACTG2, ADAMTS12, ADAMTS16, ADCY5, ADH1C, ADRA2A, AK5, ALDH1B1, ALDH1L2, ALPP, ANKLE1, ANKRD2, ANXA2, B3GALT5, BCAS1, BCO2, BEST3, C19orf81, C1orf116, CALB2, CBR3, CCBE1, CCDC17, CD22, CDH16, CDH17, CDH4, CENPI, CES1, CIDEC, CLDN7, COL4A1, COL4A2, COL6A1, CPA4, CPM, CRYAB, CST1, CST2, DDC, DHCR24, DNER, DPP4, DPYSL5, DRC10, EDN2, EMP1, EPHX1, FAM110C, FBN1, FGFBP1, FRMPD2, FZD4, GDPD5, GJB1, GJB4, GLUL, GPX3, GSTA1, HAUS8, HCAR3, HSD17B6, IGFBP5, IGFBP7, IL31RA, KCNK6, KIRREL3, KLHL4, KRT15, KRT19, KRT20, KRT4, LAMC2, LAPTM5, LCP1, LIPC, LUM, MAGIX, MEGF6, MFGE8, MICAL2, MST1R, MYH9, MYOM3, NALCN, NES, NID2, NOMO3, NUDT7, OLFML2A, OXTR, PADI3, PANX2, PCDHGC3, PHEX, PRSS16, PSAP, PSCA, PSG1, PSG4, PSG5, PSG8, PTPRN2, PTPRO, PYROXD2, QPRT, RASGRP3, RASSF4, ROPN1L, SCEL, SLC16A2, SLC17A4, SLC6A20, SLCO2B1, SPNS2, SPOCD1, SSTR5, SUSD5, TAGLN, TBXAS1, TCN2, TIMP2, TIMP3, TMEM229B, TMEM255A, TNC, TNFRSF19, TRDMT1, TRIM29, TRIM45, TSPAN1, TUBB4A, UGT2B7, VIL1, VTCN1, WNT9A, ZNF185

Column: supplementaryfile1_bbab114.xlsx-Transcriptomic_Profiles-Series_7_-_Calu-3_cells
Caption: P-value were used as input into the IPA software, which identified the upstream regulators (**Supplementary File S1**)  Click here for additional data file
Genes (141): ACTN2, ANKRD1, APOL4, APOL6, ARRDC3, ATF3, BAHCC1, BATF2, BCL2A1, BEST1, BST2, CCL20, CCL22, CCL5, CD274, CD69, CH25H, CLEC4E, CMPK2, COL4A1, COXFA4L2, CSF2, CSF3, CX3CL1, CXCL10, CXCL11, CXCL2, CXCL9, CYP1A1, DDX60L, DNAH17, DUOX2, DUOXA2, DUSP1, EDN2, ENKUR, EPSTI1, ETV7, FFAR2, FGF19, FOSB, G0S2, GBP1, GBP4, GBP5, HELZ2, HERC5, ICAM1, IDO1, IFI16, IFI44L, IFIH1, IFIT1, IFIT2, IFIT3, IFITM1, IFNB1, IFNL1, IFNL2, IFNL3, IFNL4, IKZF3, IL10RA, IL12A, IL1A, IL1B, IL6, INHBA, INHBE, IRF1, IRF7, KIF6, KIT, KLHDC7B, KMO, LAMP3, LGR6, LMO2, LRP2, LRRN3, LST1, LTB, MMP13, MX1, MX2, NFKBIA, NLRC5, NLRP1, NLRP3, NR4A3, NUAK2, NUPR1, OAS2, OASL, PCK1, PDCD1LG2, PDE4B, PDZD2, PGLYRP2, PKP1, PLEKHG7, PPP1R15A, PPP4R4, PRDM1, PTGS2, PTX3, RASGRP3, RNF152, RSAD2, RTP4, RUNX2, SAMD9L, SCN3A, SDS, SELE, SERPINE1, SLC15A3, SLC16A6, SP8, SYNPO2, TAGAP, TMEM140, TNF, TNFAIP2, TNFAIP3, TNFRSF9, TRAF1, TRANK1, TRIM22, TXNIP, UBASH3A, UBQLNL, ULBP1, USP18, VCAM1, WFDC5, XAF1, XKR9, ZBP1, ZBTB20, ZEB2

Column: supplementaryfile1_bbab114.xlsx-Transcriptomic_Profiles-Unnamed_17
Caption: P-value were used as input into the IPA software, which identified the upstream regulators (**Supplementary File S1**)  Click here for additional data file
Genes (146): ABCG5, ACAT2, ADAT3, ADH1C, ADH6, AGR3, ALDH16A1, ANKS4B, ANTKMT, ANXA10, ANXA13, ANXA9, AQP1, BDH1, C1orf53, C21orf58, C2CD4B, C2orf72, CASR, CCDC34, CCDC74A, CCNB1, CDCA3, CFAP184, CLDN2, CLEC11A, COMMD4, CRYM, CSPG5, CTNND2, CTXN1, CYS1, DDC, DERL3, DHCR7, DLGAP5, DNAAF11, DNAAF3, DSEL, DYNC2I2, ENDOG, EPN3, FAM81A, FANK1, FASN, FBXW9, FGFR3, FZD9, GAS2, GATM, GINS2, GJB1, GLTPD2, GPR137C, H2AX, HES6, HOGA1, HR, HTRA1, ID1, IFT122, IGSF9, IL17RB, ITPKA, KCNH3, KCNK2, KIF12, KIF20A, LAGE3, LRRC26, LRRC45, LSS, MAOB, MCM5, MDH1B, MEDAG, MMAB, MNS1, MPND, MPV17L, MRAP2, MVD, MVK, MXD3, NEB, NEFL, NPBWR1, NRTN, NSDHL, NT5DC2, NUDT8, PARD6G, PCSK9, PCYT2, PDF, PDGFD, PGP, PIERCE1, PIF1, PLIN5, POLD1, PROC, PXMP2, RAB26, RAB36, RARRES2, RASL11A, RECQL4, REEP1, RERG, RIBC2, SAC3D1, SAPCD2, SCARA3, SCGN, SDF2L1, SLC17A4, SLC25A10, SLC2A5, SLC2A8, SLC38A4, SNRNP25, SOSTDC1, SYT12, TESC, TET1, TEX15, TGFBR3L, THOP1, TM4SF4, TM7SF2, TMEM121, TMEM160, TMEM238, TMEM52, TMEM97, TMT1A, TMT1B, TRIM54, TSNAXIP1, TXNDC5, VASH1, WDR90, ZBTB8B, ZNF488, ZNF771

Column: supplementaryfile1_bbab114.xlsx-Transcriptomic_Profiles-Series_15_-_Lung_Biopsy
Caption: P-value were used as input into the IPA software, which identified the upstream regulators (**Supplementary File S1**)  Click here for additional data file
Genes (132): ALOX5AP, ANKRD22, APOBEC3A, AQP9, ARSL, ATP7B, BCL2A1, BCL2L14, CA1, CACNA1A, CARD16, CASP5, CCL11, CCL3, CCL4, CCL7, CCL8, CD37, CDA, CDCA7, CDH2, CDHR4, CDHR5, CEACAM1, CEACAM3, CHI3L1, CHI3L2, CLC, CLDN2, CLEC4A, CLEC4D, CLEC4E, CPLX2, CSF3R, CSTA, CTF1, CXCL10, CYP19A1, DAPP1, DDX60L, DNAAF1, DNASE1, EIF2AK2, EPHA7, FCER1G, FCGR3B, FCN1, FDCSP, FFAR2, FPR1, FREM2, GAPT, GBP5, GCNT3, GPR141, GPR84, GPX2, HAMP, HBA1, HERC5, HESX1, HS3ST3A1, HSH2D, HSPB6, IFI44L, IFI6, IFIT1, IFIT2, IFIT3, IFITM1, IFITM2, IGSF6, IL1RN, IL2RG, ISG15, KCNH7, KCNJ2, KLHDC7B, LILRA6, LRFN3, LY96, MAP2K6, MMP8, MNDA, MX1, MX2, MXD1, NBN, NOL4, OAS1, OAS2, OAS3, OLIG1, OLR1, P2RY13, PADI2, PGLYRP1, PLAAT2, PLEK, RGS18, RHOH, RNASE2, RNASE3, RPH3A, S100A12, S100A8, SAMD9, SAMD9L, SELL, SERPINB9, SIGLEC14, SIRPB1, SLC26A8, SLC35F1, SP140, SPRR2E, SRGN, STAP1, SULT1B1, SYN1, SYNPO2L, TARP, TASL, TFEC, TMT1B, TNF, TNFSF13B, TPSB2, TREML4, WAS, ZBP1, ZDHHC19

Column: supplementaryfile1_bbab114.xlsx-Transcriptomic_Profiles-Unnamed_22
Caption: P-value were used as input into the IPA software, which identified the upstream regulators (**Supplementary File S1**)  Click here for additional data file
Genes (147): ABTB1, ACTR1B, ADAMTS2, ADCY6, AKAP17A, ARAP3, ARHGAP10, ARHGEF15, ARRDC2, ASB1, ATG4B, ATRX, BAP1, BCOR, C2CD2, CBX7, CC2D1B, CCN5, CD320, CD82, CDKN2AIP, CHFR, CLEC3B, CRY2, CTR9, CYP3A5, DAAM2, DCHS1, DENND2A, DOCK6, DTX4, EDC4, EIF4E2, ELK3, ENTPD6, F2RL3, FBXW5, FHIP2B, FUT1, FZD4, GAK, GAL, GAS6, GATA2, GCHFR, GLT8D1, GPR146, GRPEL2, GUCD1, HIF3A, HMGN3, INPP5A, ISYNA1, ITGB3, ITM2A, ITPA, ITPR1, KCNK3, KCTD20, KRT17, LCN10, LETM1, LMBR1L, LMOD1, LZTR1, MADD, MAFG, MAP3K6, MARCHF2, METTL3, MFAP1, MFNG, MICAL3, MOAP1, MYO1D, NCAPH2, NEBL, NFATC4, NOD1, NOTCH4, NR1D2, NT5DC2, NTRK2, OTUD3, PCID2, PER1, PGF, PHLDB1, PIK3IP1, PLEKHM1, PLXNA2, PODN, PPP1R13B, PPP1R14B, PPP1R16B, PPP1R3C, PPP6R2, PRELID1, PRG2, PRKAB1, PYCR2, RAPGEF3, RASL12, RNF31, RNMT, RRAD, RSAD1, RXRB, S100A13, S100A2, SEMA3F, SFRP2, SGSM2, SGSM3, SH3PXD2B, SIRAL2, SKIC2, SLC25A29, SLC25A4, SLC25A44, SLC66A2, SLC9A1, SMTN, SPRED1, SPSB3, STARD10, TBCD, TBX2, TCERG1, TCF25, TFIP11, THOC6, TMTC1, TNXB, TRAK1, TRIM29, TSPAN18, TSR1, TXNDC11, ULK3, XAB2, XPC, ZBTB5, ZFAND2B, ZNF451, ZSCAN18, ZSWIM8

Column: supplementaryfile1_bbab114.xlsx-Transcriptomic_Profiles-Bronchoalveolar_lavage_fluid_BALF
Caption: P-value were used as input into the IPA software, which identified the upstream regulators (**Supplementary File S1**)  Click here for additional data file
Genes (105): ADGRL2, AQP5, BEND5, BEND7, BMPR1B, C1orf116, CA8, CEACAM5, CEACAM6, CFTR, CGNL1, CLCA4, CNTN5, CRCT1, CRISP3, CRNN, CRYM, CXCL17, CXCL6, DUOX2, EFHD1, EGFR, EXPH5, EYA1, FDCSP, FMO2, FOXQ1, FREM2, GABRP, GALNT5, GAREM1, GPRC5A, GULP1, H1-3, H1-4, H2AC16, H2AC20, H2AC21, H2BC9, H4C2, HEY1, HSPB8, HTN1, HTN3, HUNK, KIAA1217, KRT17, LCN2, LMNTD1, LRIG3, LURAP1L, MAL2, MSMB, MUC16, MUC21, MYRIP, NFIB, PCLO, PGAP4, PIP, PITX1, POF1B, POU5F2, PRKAA2, PTGFR, PTN, RAB25, RAI14, RASSF6, RIMS1, RNASE7, RNF152, SACK1B, SCEL, SERPINB11, SERPINB2, SERPINB3, SERPINB5, SH3D19, SHISA6, SLITRK6, SMIM31, SPINK5, SPRR1A, SPRR1B, SPRR2D, SPRR3, STATH, SYTL5, TEX26, TFF1, TGFB2, THRB, TMIGD3, TMPRSS11B, TMPRSS11D, TMPRSS11E, TMT1B, TRIM2, TSPAN8, UPK1B, UTS2, VEPH1, VTCN1, ZNF462

Column: supplementaryfile1_bbab114.xlsx-Transcriptomic_Profiles-Unnamed_27
Caption: P-value were used as input into the IPA software, which identified the upstream regulators (**Supplementary File S1**)  Click here for additional data file
Genes (150): ABCC3, ABHD2, ACADVL, ACLY, ADCY7, ADGRE5, AKT1, ANKRD52, APH1A, AQP3, ARAP1, ARHGDIA, ARHGEF10L, ARID5A, ATG16L2, ATP10A, ATP6AP1, B3GNT7, BANF1, BAX, BSDC1, BST2, C1QC, C2CD2L, CD101, CIC, CLUH, COLGALT1, CORO1B, CPT1A, CYBA, CYBC1, DAZAP1, DDOST, DHRS7, EDEM2, EHBP1L1, EMC10, FBP1, FKBP8, FLNA, GAA, GANAB, GGA1, GIGYF1, GNB2, GPD1, GRK2, GRN, GSN, H6PD, HBEGF, HCAR2, HDAC6, HK3, HLA-B, HLA-E, INF2, INPPL1, ITGA5, ITGAL, ITGAM, KHSRP, KSR1, LGALS3BP, LRP1, LSP1, LTBR, MAN1B1, MAN2B1, MAP3K11, MARCO, MBD6, MIF4GD, MPZL2, MVP, MYADM, NCLN, NCSTN, NUCB1, NUP210, PARP10, PDIA4, PDIA6, PFKL, PIEZO1, PIGK, PIP5K1C, PLA2G15, PLEC, PLOD1, PNPLA2, PNPLA6, POR, PPP6R1, PROS1, PSD4, PYGB, QSOX1, RARA, RETREG2, RFX5, RHBDD2, RNASEL, SCAMP2, SDF4, SELENON, SH3TC1, SLC12A9, SLC15A3, SLC16A3, SLC38A10, SLC6A6, SLCO2B1, SMARCD2, SNRNP70, SPATA20, SPN, STEAP3, STING1, SYMPK, TAOK2, TBC1D10C, TBC1D9B, TGOLN2, THBS1, TLE5, TMC6, TMED9, TMEM109, TMEM184B, TMEM273, TNFAIP2, TOLLIP, TOR3A, TRIM28, TRPV2, TSPAN3, TUBGCP6, TYK2, UBB, UNC50, UNC93B1, UPF1, USF1, USP19, VASH1, VASP, XAB2, ZNF316

Column: supplementaryfile1_bbab114.xlsx-Proteomic_Profile-Proteomics_-_Blood_Serum_SerumP
Caption: P-value were used as input into the IPA software, which identified the upstream regulators (**Supplementary File S1**)  Click here for additional data file
Genes (61): ADARB1, AGT, APCS, APOL1, B2M, C1RL, C2, C4A, C4BPA, C5, C6, C8A, C9, CD14, CD59, CFB, CFHR5, CFI, CP, CPN1, CPN2, CRP, F11, F5, FGA, FRMPD1, GGH, GRN, H2AC20, H2BC18, H3-3A, H4C1, HABP2, HP, ITIH3, ITIH4, LBP, LCP1, LDHA, LDHB, LGALS3BP, LMAN2, LRG1, MAN1A1, NID1, OAF, ORM1, ORM2, PRG4, PVR, SAA1, SAA2, SAA4, SERPINA1, SERPINA10, SERPINA3, SERPINA6, SERPING1, VCAM1, VTN, VWF

Column: supplementaryfile1_bbab114.xlsx-Proteomic_Profile-Unnamed_2
Caption: P-value were used as input into the IPA software, which identified the upstream regulators (**Supplementary File S1**)  Click here for additional data file
Genes (58): AFM, AHSG, ALB, APOA1, APOA2, APOA4, APOH, APOM, CC2D2B, CD44, CETP, CFP, CLEC3B, COMP, CRISP3, CRKL, CRTAC1, EFEMP1, ENG, FCN2, FLNA, FN1, GP1BA, GP5, GPLD1, GSN, HGFAC, HRG, HSPA5, IGF2, IGFBP3, IGFBP5, ITIH1, ITIH2, LCAT, LUM, LYVE1, MMRN1, PCOLCE, PCYOX1, PF4, PF4V1, PFN1, PGLYRP2, PLTP, PLXDC2, PPBP, PPIA, RBP4, SERPINA4, SERPINF1, SPARC, TAGLN2, TF, THBS1, THBS4, TNXB, UBE2NL

Column: supplementaryfile1_bbab114.xlsx-Metabolomic_Profile-IPA_Upstream_Regulators
Caption: P-value were used as input into the IPA software, which identified the upstream regulators (**Supplementary File S1**)  Click here for additional data file
Genes (34): ABCG2, ARG1, ASAH1, ATXN1, BHMT, CERS1, CERS4, CSF1, DIO2, EGFR, ERBB2, ERG, GLS, GLS2, GNMT, GRIA1, HNF1A, HTT, IL37, KMO, MAPT, NDP, PER2, RPTOR, SIRT6, SLC22A6, SLC6A8, SPHK1, SPTLC1, STK11, TDO2, TG, TP73, UCP1

Column: supplementaryfile4_bbab114.xlsx-SupplementaryFile4-Gene_Name
Caption: (10), and ranked the genes with respect to their importance and involvement in COVID-19 (**Supplementary File S4**)  Click here for additional data file
Genes (989): A2M, AAR2, AASS, AATF, ABCC1, ABCG2, ABTB1, ACAD9, ACADM, ACE2, ACSL3, ACTR1B, ACVRL1, ADAM9, ADAMTS1, ADAMTS2, ADARB1, ADCY6, ADCY7, ADGRB2, ADGRL2, AFM, AGAP1, AGPS, AGT, AHSG, AKAP12, AKAP17A, AKAP8, AKAP8L, AKAP9, ALB, ALG11, ALG5, ALG8, ALOX15B, ALOX5AP, AMPH, ANGPTL6, ANKRD22, ANO6, AP2A2, AP2M1, AP3B1, APCS, APOA1, APOA2, APOA4, APOBEC3A, APOH, APOL1, APOM, AQP5, AQP9, ARAP3, AREG, ARF6, ARG1, ARHGAP21, ARHGAP29, ARHGEF15, ARL6IP6, ARPIN, ARRDC2, ARSL, ASB1, ATE1, ATG4B, ATP13A3, ATP1B1, ATP5MG, ATP6AP1, ATP6V1A, ATP7B, ATRX, ATXN1, B2M, BAG5, BCKDK, BCL11B, BCL2A1, BCL2L14, BCOR, BCS1L, BEND5, BEND7, BMPR1B, BRD2, BRD4, BZW2, C19orf84, C1QB, C1QC, C1RL, C1orf116, C1orf50, C2, C2CD2, C4A, C4BPA, C5, C6, C8A, C9, CA1, CA8, CABP4, CACNA1A, CACNA2D2, CAMK2N1, CARD16, CASP5, CBX7, CC2D1B, CC2D2B, CCDC86, CCL11, CCL3, CCL4, CCL4L2, CCL7, CCL8, CCN5, CCR3, CD101, CD14, CD163, CD163L1, CD320, CD37, CD44, CD59, CD82, CDA, CDC25A, CDCA7, CDH2, CDHR4, CDHR5, CDK5RAP2, CDKN1C, CDKN2AIP, CEACAM1, CEACAM3, CEACAM5, CEACAM6, CENPF, CEP112, CEP135, CEP250, CEP350, CEP43, CEP68, CERS1, CERS4, CES1, CETP, CFB, CFHR5, CFI, CFP, CFTR, CGNL1, CHFR, CHI3L1, CHI3L2, CHMP2A, CHPF, CHPF2, CISD3, CIT, CLC, CLCA4, CLCC1, CLDN2, CLEC3B, CLEC4A, CLEC4D, CLEC4E, CMTM2, CNTN5, CNTRL, COL6A1, COLGALT1, COLGALT2, COMP, COMT, COQ8B, CP, CPA3, CPLX2, CPN1, CPN2, CRCT1, CRIP2, CRISP3, CRKL, CRNN, CRP, CRTAC1, CRTC3, CRY2, CRYM, CSDE1, CSF1, CSF3R, CSNK2A2, CSNK2B, CSTA, CTF1, CTR9, CTSB, CTSL, CUL2, CWC27, CXCL10, CXCL17, CXCL6, CXCL8, CXCR2, CYB5B, CYB5R3, CYBA, CYP19A1, CYP3A5, DAAM2, DAPP1, DCAF7, DCAKD, DCHS1, DCTPP1, DDOST, DDX10, DDX21, DDX60L, DENND2A, DNAAF1, DNAJC11, DNAJC19, DNASE1, DNMT1, DOCK6, DPH5, DPY19L1, DTX4, DUOX2, ECSIT, EDC4, EDEM2, EDEM3, EFEMP1, EFHD1, EFNA5, EGFR, EGR3, EHBP1L1, EIF2AK2, EIF4E2, EIF4H, ELK3, ELOB, ELOC, EMC1, EMC10, ENG, ENPP3, ENTPD6, EPHA7, EPHB1, ERBB2, ERC1, ERG, ERGIC1, ERLEC1, ERMP1, ERO1B, ERP44, ESRP2, ETFA, EXOSC2, EXOSC3, EXOSC5, EXOSC8, EXPH5, EYA1, F11, F2RL1, F2RL3, F5, FAM162A, FAM8A1, FAR2, FASTKD5, FBLN5, FBN1, FBN2, FBXL12, FBXW5, FCER1G, FCGR3B, FCN1, FCN2, FDCSP, FFAR2, FGA, FHIP1A, FHIP2B, FKBP10, FKBP15, FKBP7, FLNA, FLT3, FMO2, FN1, FOXQ1, FOXRED2, FPR1, FREM2, FRMPD1, FUT1, FYCO1, FZD4, G0S2, G3BP1, G3BP2, GAA, GABRP, GAK, GAL, GALNT5, GAPT, GAREM1, GAS6, GATA2, GATA3, GBP5, GCC1, GCC2, GCHFR, GCNT3, GDF15, GFER, GGCX, GGH, GHITM, GIGYF2, GLA, GLDN, GLS, GLT8D1, GNB1, GNG5, GNMT, GOLGA2, GOLGA3, GOLGA7, GOLGB1, GORASP1, GP1BA, GP5, GPAA1, GPD1, GPER1, GPLD1, GPNMB, GPR141, GPR146, GPR84, GPRC5A, GPX1, GPX2, GRB10, GRIA1, GRIPAP1, GRN, GRPEL1, GRPEL2, GSN, GSTM1, GTF2F2, GUCD1, GULP1, H1-3, H1-4, H2AC16, H2AC20, H2AC21, H2BC18, H2BC9, H3-3A, H4C2, H4C9, HABP2, HAMP, HBA1, HBEGF, HDAC2, HEATR3, HECTD1, HERC5, HESX1, HEY1, HGFAC, HIF3A, HK3, HLA-DQA2, HMGN3, HMOX1, HNF1A, HOOK1, HP, HRG, HRH4, HS2ST1, HS3ST3A1, HS6ST2, HSBP1, HSH2D, HSPA5, HSPB6, HSPB8, HTN1, HTN3, HTRA1, HTT, HUNK, HYOU1, IDE, IFI44L, IFI6, IFIT1, IFIT2, IFIT3, IFITM1, IFITM2, IFNG, IGF2, IGF2BP1, IGFBP2, IGFBP3, IGFBP5, IGSF6, IL10, IL17RA, IL1RN, IL2RG, IL37, IL5RA, IMPDH2, INHBE, INPP5A, INTS4, ISG15, ISYNA1, ITGB1, ITGB3, ITGB8, ITIH1, ITIH2, ITIH3, ITIH4, ITM2A, ITPA, ITPR1, JAKMIP1, KCNH7, KCNJ2, KCNK3, KCNMA1, KCTD20, KIAA1217, KIR3DL1, KLHDC7B, KLRB1, KLRG1, KRT17, KY, LAMA2, LARP1, LARP4B, LARP7, LBP, LCAT, LCN10, LCN2, LCNL1, LCP1, LDHA, LDHB, LETM1, LGALS3BP, LGALS9B, LILRB3, LIM2, LMAN2, LMBR1L, LMNTD1, LMOD1, LOX, LRFN3, LRG1, LRIG3, LSP1, LUM, LURAP1L, LY96, LYVE1, LZTR1, MAFG, MAGEC2, MAL2, MAN1A1, MAN2B1, MAOA, MAP2K6, MAP3K11, MAP3K6, MAP7D1, MARK1, MARK2, MARK3, MAT2B, MDN1, MEPCE, METTL3, MFAP1, MFGE8, MFNG, MIB1, MICAL3, MIPOL1, MME, MMP19, MMP8, MMRN1, MNDA, MOAP1, MOGS, MOV10, MPHOSPH10, MRC1, MRPS2, MRPS25, MRPS27, MRPS5, MS4A1, MS4A4A, MSMB, MSR1, MT-ND6, MTCH1, MUC16, MUC21, MX1, MX2, MXD1, MYADM, MYBL1, MYCBP2, MYO1D, MYRIP, NAP1L2, NARS2, NAT14, NBN, NCAPH2, NCR3, NDFIP2, NDP, NDUFAF1, NDUFAF2, NDUFB9, NEBL, NEK9, NEU1, NFATC4, NFIB, NGDN, NGLY1, NHERF1, NID1, NIN, NINL, NLRX1, NOD1, NOG, NOL10, NOL4, NOTCH4, NPC2, NPTX1, NR1D2, NSD2, NT5DC2, NTRK1, NTRK2, NTSR1, NUAK1, NUCB1, NUP210, NUP214, NUP54, NUP58, NUP62, NUP88, NUP98, NUTF2, OAF, OAS1, OAS2, OAS3, OLAH, OLFML2A, OLIG1, OLR1, ORM1, ORM2, OS9, OTOF, OTUD3, P2RY13, PABPC1, PABPC4, PADI2, PARP10, PCID2, PCLO, PCNT, PCOLCE, PCSK6, PCYOX1, PDE4DIP, PDZD11, PDZD4, PER1, PER2, PF4, PF4V1, PFN1, PGAP4, PGF, PGLYRP1, PGLYRP2, PHLDB1, PIEZO1, PIGO, PIGS, PIK3IP1, PIP, PITRM1, PITX1, PKP2, PLAAT2, PLAT, PLD3, PLEK, PLEKHA5, PLEKHF2, PLEKHM1, PLOD2, PLTP, PLXDC2, PLXNA2, PMPCA, PMPCB, PNPLA6, PODN, POF1B, POFUT1, POGLUT2, POGLUT3, POLA1, POLA2, POR, POU5F2, PPARG, PPBP, PPIA, PPIL3, PPP1R13B, PPP1R14B, PPP1R16B, PPP1R3C, PPP6R2, PPT1, PRELID1, PRG2, PRG4, PRIM1, PRIM2, PRKAA2, PRKAB1, PRKACA, PRKAR2A, PRKAR2B, PRRC2B, PRSS23, PRSS57, PSMD8, PTBP2, PTGDR2, PTGES2, PTGFR, PTGS2, PTN, PTPRS, PUSL1, PVR, PYCR2, PZP, QSOX1, QSOX2, RAB10, RAB14, RAB18, RAB1A, RAB25, RAB2A, RAB5C, RAB7A, RAB8A, RAE1, RAI14, RALA, RAP1GDS1, RAPGEF3, RASL12, RASSF6, RBM27, RBM28, RBM41, RBP4, RBX1, RDX, REEP5, REEP6, RETREG3, RGS18, RHOA, RHOH, RIMS1, RIPK1, RNASE1, RNASE2, RNASE3, RNASE7, RNF152, RNF2, RNF31, RNF41, RNMT, RPH3A, RPL36, RPTOR, RRAD, RRP9, RSAD1, RTN4, RXRB, S100A12, S100A13, S100A2, S100A8, SAA1, SAA2, SAA4, SAAL1, SACK1B, SAMD9, SAMD9L, SBNO1, SCARB1, SCCPDH, SCEL, SDC1, SDF2, SELENON, SELENOS, SELL, SEMA3F, SEPSECS, SERPINA1, SERPINA10, SERPINA3, SERPINA4, SERPINA6, SERPINB2, SERPINB3, SERPINB5, SERPINB9, SERPINF1, SERPING1, SFRP2, SGCD, SGSM2, SGSM3, SH2D2A, SH2D4A, SH3D19, SH3PXD2B, SHISA6, SIGLEC11, SIGLEC12, SIGLEC14, SIGMAR1, SIL1, SIRAL2, SIRPB1, SIRT5, SIRT6, SKIC2, SLC1A3, SLC1A7, SLC22A6, SLC25A21, SLC25A29, SLC25A4, SLC25A44, SLC26A8, SLC27A2, SLC30A6, SLC30A7, SLC30A9, SLC35F1, SLC38A10, SLC44A2, SLC45A3, SLC66A2, SLC6A8, SLC9A1, SLITRK6, SLU7, SMOC1, SMTN, SNIP1, SP140, SPARC, SPART, SPHK1, SPINK5, SPN, SPRED1, SPRR1A, SPRR1B, SPRR2D, SPRR2E, SPRR3, SPRY2, SPSB3, SPTLC1, SRGN, SRP19, SRP54, SRP72, STARD10, STATH, STC2, STK11, STOM, STOML2, SULT1B1, SUN2, SYN1, SYN2, SYNPO2L, SYTL2, SYTL5, TAGLN2, TAPT1, TARS2, TASL, TBC1D10C, TBCA, TBCD, TBK1, TBKBP1, TBX2, TCERG1, TCF12, TCF25, TCN1, TCN2, TDO2, TEX26, TF, TFEC, TFF1, TFIP11, TG, TGFB2, TGFBR3, THBS1, THBS4, THOC6, THRB, THTPA, TIMM10, TIMM10B, TIMM29, TIMM8B, TIMM9, TIMP4, TLE1, TLE3, TLE5, TM2D3, TMED5, TMEM39B, TMEM45A, TMEM97, TMIGD3, TMPRSS11B, TMPRSS11D, TMPRSS11E, TMPRSS2, TMT1B, TMTC1, TNF, TNFRSF10C, TNFRSF17, TNFSF13B, TNXB, TOMM70, TOR1A, TOR1AIP1, TP73, TPM2, TPSAB1, TPST1, TRAK1, TREML4, TRIM2, TRIM29, TRIM59, TRIM71, TRMT1, TRPV2, TSHZ2, TSLIG3A, TSPAN18, TSPAN8, TSR1, TUBGCP2, TUBGCP3, TXNDC11, TYSND1, UBAP2, UBAP2L, UBASH3A, UBXN8, UCP1, UGGT2, ULK3, UPF1, UPK1B, USP13, USP54, UTS2, UXT, VASH1, VCAM1, VEPH1, VPS11, VPS39, VSIG4, VTCN1, VTN, VWF, WAS, WASHC4, WFDC1, WFS1, XAB2, XPC, YIF1A, ZBTB5, ZC3H7A, ZDHHC11B, ZDHHC19, ZDHHC5, ZFAND2B, ZNF318, ZNF365, ZNF451, ZNF462, ZNF503, ZSCAN18, ZSWIM8, ZYG11B

Column: supplementaryfile2_bbab114.xlsx-Final_COVID19_GWAS_related_gene-Input_Gene
Caption: genome-wide significance (P-value ≤ 5e-08), with cardiovascular diseases (CVD) being the predominant associated phenotype (**Supplementary File S2**)  Click here for additional data file
Genes (8): ACADM, ACE2, ERLEC1, FYCO1, MRPS5, NDUFB9, PDE4DIP, SLC25A21

Column: supplementaryfile2_bbab114.xlsx-Final_COVID19_GWAS_related_gene-Genetically_Associated_Gene_or_proxy_gene_per_Phenotype
Caption: genome-wide significance (P-value ≤ 5e-08), with cardiovascular diseases (CVD) being the predominant associated phenotype (**Supplementary File S2**)  Click here for additional data file
Genes (62): ABCA7, ABO, ADAMTS7, ADGRV1, ALLC, ANKS1B, APOC1, ARSJ, ATG2A, BAZ2B, CAMK1D, CD36, CNBD1, CSMD3, CXCR6, DBH, FAM216A, FGGY, FPGT-TNNI3K, GLB1L3, GPR75-ASB3, HCRTR2, HMGB4, ICAM1, IRS1, KAT6B, KCNQ2, LHFPL1, LSS, MAP4K1, MCM2, MPP7, MTSS1, OPCML, PAX9, PCDH9, PIEZO1, RABGGTB, RAI1, REEP5, RGL3, RGS8, SEMA3A, SMARCA2, SOAT2, SRBD1, SYCE3, TBX22, TCN2, TENM4, TMC3, TPMT, TTN, UBXN4, USH2A, USP6, WRN, WWOX, ZFHX3, ZKSCAN1, ZNF385D, ZNF514
